Gene lists read by software from the paper's tables and supplementary files (Rummagene). Names were converted to human gene symbols, whatever the organism studied; row order is not kept.

Genes (55): ABCA1, ADGRD1, ADM2, AJUBA, AMH, AMOTL2, ARHGEF17, ASNS, BCLAF1, CARS1, CBS, CCN2, CHAC1, CLK3, COL26A1, CTH, DEDD2, DHRS11, DMPK, DMWD, EFNA1, GLRX, GPT2, GRB10, HMGCS1, JDP2, KIAA1614, LRATD2, LTB4R, PCDH7, PCK2, PDK4, PHGDH, PMAIP1, PPP1R13L, PRR14, PSAT1, RBM3, SDC3, SESN1, SLC1A4, SLC66A3, SLC6A9, SMOC1, SPTLC3, SRRM2, STN1, TMEM129, TPRN, ULBP1, ULK1, UNC5B, ZFTA, ZNF696, ZNF704
Column: MOL2-9999-0-s014.xlsx-condition_H460S-Unnamed_1

Genes (197): AARS1, ABCC3, ADAM19, ADGRB2, ADGRL1, ADM2, ADRA2C, ADSS1, AHDC1, AJM1, AKAP12, AKNA, ALDH1L2, ALDH2, AMH, AMIGO2, ANKRD29, ANKRD37, APOL6, ARHGEF17, ARL4C, ARRDC4, ASNS, ASPM, ASS1, ATF4, ATF5, ATP6V1E2, BCAT1, C5, CA12, CA2, CARS1, CAV1, CAV2, CBLN2, CBR4, CBS, CCDC40, CCN2, CCND2, CDC20, CDC42EP1, CEBPB, CEBPG, CEP70, CHAC1, CHD5, CLCF1, CLCN5, CLIC4, CNN2, CNTN5, COBL, COL1A1, CPLANE2, CPLX2, CRTC2, CSTA, CTH, CTSV, DCLK2, DCP2, DDIT4, DIRAS1, DLGAP5, DOK1, EDNRB, EEF1AKMT3, EIF4EBP1, EPGN, EPM2A, EPRS1, ERRFI1, F11R, F2R, F2RL1, FAM117A, FAM124A, FGD6, FSTL3, FYN, GABRG1, GAREM2, GPR22, GPT2, GRB10, GREB1, H6PD, HCFC1R1, HERPUD1, HHIPL2, HLCS, HMGB2, HOPX, HOXB9, HS6ST3, IDI1, IGFN1, IL1A, JDP2, KCNC3, KCNG1, KCNJ2, KCNN4, KCTD15, KIF20A, KLF4, LAMB3, LLGL1, LMO4, LTBP4, LURAP1L, MKI67, MMP17, MN1, MORN4, MTHFD2, MVK, NGEF, NHSL1, NIPSNAP3A, NME3, NOTCH3, NR2F1, NR4A3, NRCAM, NTHL1, OPLAH, ORAI2, PAIP2B, PAPPA2, PCK2, PHGDH, PID1, PLK1, PMAIP1, PPARG, PRDM13, PSAT1, PSPH, PYCR1, PYGB, RASSF7, RHBDD1, RIN3, RNF125, RPL22L1, RPS6KA2, SEL1L3, SERPINE2, SESN2, SLC16A9, SLC1A4, SLC2A3, SLC37A4, SLC48A1, SLC6A9, SLC7A1, SLC7A5, SLCO5A1, SLFN5, SMAD3, SNX10, SPTBN2, SRRM2, ST6GAL1, STARD4, STC2, SYTL2, TBX2, TBXAS1, TCIM, TET1, TMEM255A, TMEM268, TMOD1, TRAF5, TRIB3, TRPA1, TUBE1, TXNIP, UAP1L1, UBE2D4, UNC5B, VEGFA, VLDLR, WARS1, WNT5A, XBP1, YARS1, ZFP69B, ZNF117, ZNF25, ZNF333, ZNF358, ZNF469
Column: MOL2-9999-0-s014.xlsx-condition_H460R-Unnamed_1

Genes (19): AMZ2, ARL16, BCLAF1, BUB3, DPF1, FAM193B, FYRD1, MORF4L2, MSH5, NDUFV1, POC1B, SLC38A12, TATDN3, TRIM73, USP16, XRN1, ZNF286A, ZNF500, ZSCAN18
Column: MOL2-9999-0-s008.xlsx-A3SS-Unnamed_1

Genes (11): ATP2C1, DUT, FBXW2, ITPR1, SAT1, SCAPER, TLE3, WDR26, ZNF3, ZNF41, ZRANB2
Column: MOL2-9999-0-s008.xlsx-A5SS-Unnamed_1

Genes (10): ARSA, COL4A5, CRTC1, DLG1, GABPB2, MFSD12, MTHFSD, OBSCN, RAD17, ZBTB7B
Column: MOL2-9999-0-s008.xlsx-MXE-Unnamed_1

Genes (8): AMZ2, CSTPP1, FAH, NOP14, RPS2, RTEL1, VPS37A, ZKSCAN1
Column: MOL2-9999-0-s008.xlsx-RI-Unnamed_1

Genes (99): ABCD4, ACAD10, ADGRD1, ADGRL1, AGK, ANKMY1, ANKRD13A, ANKRD13C, ANKRD6, ARAP3, ASAP1, ATP7A, BACE1, BIN1, BPHL, BRCA2, CCDC112, CENPK, CEP70, CHD2, CLK2, CRAMP1, CRTC1, DCAF6, DGKQ, DSTYK, ECT2, EHMT2, ELOVL2, ERCC8, EXOSC10, FAM13A, FAM193B, FANCL, GABPB2, HACL1, HROB, HSPG2, IFT80, ITGA3, ITPA, ITPR1, LAMA5, MAN2C1, MAP4K4, MARCHF6, MARVELD2, MED31, MELK, METTL26, METTL6, MFF, MFSD12, MFSD8, MKS1, MUTYH, NBPF15, NEO1, NLGN4Y, PARPBP, PBRM1, PCMTD1, PDCD2L, POLL, PPP6R3, PRKRIP1, PYCR1, QTMAN, RAP1GAP, RBM39, REPIN1, RNF215, SCAPER, SGO1, SLC17A5, SMN1, SMN2, SPART, SPDYA, SPINT1, STPG1, SZT2, TCTN2, TEP1, TFDP2, TIA1, TLE4, TMEM181, TMEM52, TRABD2A, TRANK1, TSEN2, VLDLR, VPS8, WASHC2C, WDR35, ZNF568, ZNF839, ZRANB2
Column: MOL2-9999-0-s008.xlsx-SE-Unnamed_1

Genes (13): ABCA5, BCLAF1, CEP192, FAM89B, GCDH, GPR137, KYAT1, MAP4, TDRKH, TMEM116, YJEFN3, ZC3H11A, ZFP30
Column: MOL2-9999-0-s006.xlsx-A3SS-Unnamed_1

Genes (10): AP4M1, CDCA3, CFAP206, DGLUCY, ENGASE, MED18, PARP9, RBM41, RFC5, ZNF146
Column: MOL2-9999-0-s006.xlsx-A5SS-Unnamed_1

Genes (22): ABCD4, COP1, DHRS11, GOLM2, INIP, INVS, LRWD1, MCRIP2, MGST1, NT5C3A, POLI, PYROXD1, SLC26A6, SLC50A1, SLC7A6, TCAIM, TCTN1, UXS1, WIZ, ZGRF1, ZNF142, ZNF385A
Column: MOL2-9999-0-s006.xlsx-MXE-Unnamed_1

Genes (92): AAAS, ABI1, ACAD10, ANK3, APP, ARHGEF11, B4GALT6, BANP, BTBD7, CACNA1G, CCDC125, CD59, CDCA3, CEP135, CHFR, COP1, CTIF, CTTN, DBF4B, DPM1, ECT2, EGF, EIF4B, EML2, EPHA5, ERCC6L, FAM3A, GLT8D1, GRAMD1A, GRB10, IQCB1, KDM1B, KIAA0586, MAP3K10, MAP3K7, MAP4K4, MED15, MELK, METTL4, MKI67, MPDZ, NAGLU, NME6, NSDHL, OSBPL1A, PACRGL, PARPBP, PBRM1, PCSK7, PIWIL1, PRIMPOL, PRPF40B, PTCH1, R3HDM1, RFXANK, RPGR, RPH3AL, SAMD9, SETD4, SLC27A1, SLC4A7, SLC50A1, SLC68A1, SPAG1, SPATA6, STAC, STXBP5L, SYCP2, TARBP1, TCTN1, TERF1, THEM4, TMEM116, TMEM263, TMEM50B, TNK2, TPRA1, TRIM37, TSLIG3C, TTC28, TTC33, UBE2D4, UPF3B, UPP1, WARS1, WDR19, WDR53, WIZ, ZNF385D, ZNF473, ZNF568, ZNF75A
Column: MOL2-9999-0-s006.xlsx-SE-Unnamed_1

Paper: PMC13583986
